Paper: PMC6396131
Gene lists read by software from the paper's tables and supplementary files (Rummagene). Names were converted to human gene symbols, whatever the organism studied; row order is not kept.

Column: ol-17-03-3314.nxml--Gene_symbol
Caption: groups: Cancer/Normal (model 1), M0/M1 (model 2), CEA <5/≥5 (model 3) and Clinical stage I–II/**III**  Diagnostic genes used in diagnosis modelsMT1MATP1A2ALPILOC646627TMEM72CPNE7ALPPL2ALPPCACNG4CAMK2BDLX3FREM2GPR81HEPHL1KRT6ALOC100133545LOC440173MAP7D2MSLNPSCASCELSLC14A1SLC15A1ADH6AHSGCCL25CPLX2DEFA5DKK4ELF5EMX1FABP4GNG4IGFL2NOS2SVOPLTNFRSF6BLY6G6DPALM3PRKAA2
Genes (37): ADH6, AHSG, ALPG, ALPI, ALPP, ATP1A2, CACNG4, CAMK2B, CCL25, CPLX2, CPNE7, DEFA5, DKK4, DLX3, ELF5, EMX1, FABP4, FREM2, GNG4, HCAR1, HEPHL1, IGFL2, KRT6A, LY6G6D, MAP7D2, MSLN, MT1M, NOS2, PALM3, PRKAA2, PSCA, SCEL, SLC14A1, SLC15A1, SVOPL, TMEM72, TNFRSF6B
